Source: Rummagene, which extracts columns of genes from supplementary tables. Genes are given as human symbols even where the study used another organism, and not in the table's order.

Genes (58): NPM1, TUFM, DLST, CKMT1A, HNRNPA3, SLC25A3, UGT2B7, KRT6A, HNRNPA1, AGR2, MDH2, SERPINH1, PKM, KRT17, CAPG, PPIB, COL1A2, KRT7, ADH1C, FABP5, LRPPRC, TYMP, ECH1, HNRNPK, COX4I1, HSP90AB1, COX5A, ALDH18A1, VIM, PGD, SLC25A6, ANXA5, HADHB, A1BG, HNRNPA2B1, VCAN, KRT19, RPS28, GMDS, APEX1, IDH2, HSPA8, ANP32A, RDH16, PPIA, HSPA9, ANXA2, HSP90AA1, ADH4, APOC3, COX6B1, TAGLN2, EEF1A1, SRI, AOC3, LASP1, ANXA10, KRT1
Column: 12885_2023_10840_MOESM1_ESM.xlsx-Supplementary_Table_S2-Unnamed_2; 12885_2023_10840_MOESM1_ESM.xlsx-Supplementary_Table_S4-Unnamed_1; 12885_2023_Article_10840.nxml--Unnamed_0
Caption: Committee and ICMR-National Institute of Pathology- Institutional Ethics Committee, New Delhi. Inclusion criteria includes (**1**)  Additional file 1: Supplementary Table S1. Clinical parameters of patients such as age, gender, TNM, stage, grade, white cell count, liver enzymes (AST/ ALT/ ALP), bilirubin and co-morbidities (jaundice, pulmonary tuberculosis, asthma, diabetes melitus, hypertension (HTN), loss of appetite(LOA) and LOW- Loss of weight; Foot note: NA- Not applicable, (-) Not available. Supplementary Table S2. List of 58 DEPs in LN Positive GBC. The proteins with ≥2.0 fold change and adjusted p value <0.05 were used as DEPs. The details are provided in the Methods section. The Table describes the total number of proteins and peptides identified in mass spectrometry runs along with their quantity values. Supplementary Table S3. Bioinformatic analysis of 58 DEPs in LN positive GBC using STRING databse. (A) Top 10 Molecular Functions (B) Top 10 reactome pathways. Supplementary Table S4. Literature survey of 58 DEPs for their association with LN metastasis in cancer. A total of 6 proteins are reported in GBC, 33 proteins in other cancers and 19 were found to be novel to cancer with respect to LN metastasis

Paper: PMC10161508
